Paper: PMC10648499
Source: Rummagene, which extracts columns of genes from supplementary tables. Genes are given as human symbols even where the study used another organism, and not in the table's order.

Column: plants-12-03670.nxml--Formula
Caption: prepared depending on some independent variables and their influence on the response variables as **Table 1**  The experimental runs using the independent variables along with their observed dependent responses as per CCDX1 (%)F1F2F3F4F5F6F7F8F9F10F11
Genes (9): F8, F9, ATP5PF, F7, F3, F2, F5, F11, F10
